Paper: PMC13644189
Gene lists read by software from the paper's tables and supplementary files (Rummagene). Names were converted to human gene symbols, whatever the organism studied; row order is not kept.

Column: v1.xml-Table_2-Gene
Genes (5): MMP7, GYPA, HTN3, PRM1, MUC22

Column: 12864_2026_13173_MOESM2_ESM.xlsx-Table_S1_Candidate_SNPs-Table_S1_Information_of_45_coding_region_single_nucleotide_polymorphism_cSNP_candidate_loci_in_PB
Genes (10): CD3G, HBB, GYPA, HMBS, PRF1, SCN2A, JAML, SPTB, CD93, ANK1
